Paper: PMC4240855
Source: Rummagene, which extracts columns of genes from supplementary tables. Genes are given as human symbols even where the study used another organism, and not in the table's order.

Column: 13073_2014_88_MOESM10_ESM.xlsx-Sheet1-CD
Genes (10): PTPN22 DCLRE1B RSBN1 MAGI3 PTPRK AP4B1 RASGRP1 PHTF1 ANKRD55 BCL2L15

Column: 13073_2014_88_MOESM10_ESM.xlsx-Sheet1-CeD
Genes (80): PDZD4 LAGE3 PLXNA3 ATP6AP1 MECP2 ELMO1 IL21 HCFC1 ETS1 STAT4 ARHGAP31 PRXL2B L1CAM IL18RAP MMEL1 TEX28 PTPRK DDX6 ZMIZ1 IL36R FAM3A SRPK3 PTPN2 TMEM187 OPN1MW2 GDI1 SLC6A8 TMEM39A CCDC116 CD28 ABCD1 BCAP31 ARHGAP4 IRAK1 YDJC CUX2 BLTP1 OPN1LW HAUS7 CACNA1S KIF21B RENBP SLC9A4 STAT1 RPL10 DNASE1L1 ADAD1 ZFP36L1 PLXNB3 OPN1MW BRAP INAVA PNCK TKTL1 UBE2L3 CCNQ ATP2B3 SLC10A3 AVPR2 FAM50A DUSP9 IDH3G ACAD10 IL18R1 SDF2L1 NAA10 PHETA1 TNFRSF14 SH2B3 TTC34 ATXN2 SSR4 IL1R1 IL33R FLNA IL2 BGN PUS10 EMD UBL4A

Column: 13073_2014_88_MOESM10_ESM.xlsx-Sheet1-IBD
Genes (72): CCDC116 IL1R1 LNPEP CEP43 BACH2 IKZF3 DENND1B UBE2L3 KIF21B DOK6 ZMIZ1 SLC60A2 CACNA1S DAG1 ORMDL3 CD226 IL33R SDF2L1 PDE4A RNF123 IL2 IRF1 STAT4 RHOA ZFP36L1 RMI2 TCTA TYK2 PRM1 CD40 IL2RA IL18R1 NICN1 MST1 GSDMB SOCS1 SLC12A5 CDC37 HDAC7 ERAP2 CRB1 IL36R FYN IP6K1 PTPN2 SLC9A4 YDJC IL21 APEH RAVER1 RNASET2 ICAM3 USP4 IL18RAP INAVA GPX1 GMPPB PUS10 PRM2 BSN REV3L AMIGO3 BLTP1 IL23R ZPBP2 SLC16A10 AMT FDX2 TNP2 NCOA5 ADAD1 TRAF3IP2

Column: 13073_2014_88_MOESM10_ESM.xlsx-Sheet1-JIA
Genes (64): ATXN2 CDKN2D ILF3 LNPEP PPAN ZGLP1 SHFL SH2B3 PHTF1 KEAP1 ACAD10 ICAM5 TYK2 DCLRE1B IL2RA ERAP2 UBE2L3 AP4B1 SLC44A2 ICAM3 IL6R EIF3G IL21 ICAM1 STAT4 RSBN1 OLFM2 MRPL4 CCDC116 BCL2L15 P2RY11 DNM2 PTPN22 QTRT1 BRAP FDX2 TMED1 ZFP36L1 ANKRD55 SDF2L1 PDE4A RUNX1 RAVER1 ANGPTL6 IL2 PHETA1 COL5A3 MAGI3 RDH8 PPAN-P2RY11 PTPN2 ADAD1 AP1M2 ATG4D C19orf38 IRF1 S1PR5 CDC37 KRI1 CUX2 BLTP1 YDJC ICAM4 DNMT1

Column: 13073_2014_88_MOESM10_ESM.xlsx-Sheet1-PBC
Genes (58): DNMT1 PRM1 CDC37 AP1M2 ICAM5 RMI2 PPAN-P2RY11 ILF3 ANGPTL6 FDX2 ICAM1 TMEM39A OLFM2 QTRT1 TNPO3 RAVER1 TMED1 STAT1 CRB1 ARHGAP31 ACAD10 P2RY11 C19orf38 DDX6 ATXN2 MRPL4 EIF3G TNP2 SH2B3 ICAM4 ZGLP1 SOCS1 KRI1 SHFL ATG4D SLC44A2 BRAP GSDMA ZPBP2 RDH8 ICAM3 CDKN2D PRM2 STAT4 NFKB1 DENND1B PDE4A TYK2 IKZF3 S1PR5 GSDMB IRF5 PPAN ORMDL3 DNM2 KEAP1 LRRC3C COL5A3

Column: 13073_2014_88_MOESM10_ESM.xlsx-Sheet1-PS
Genes (52): COL5A3 SLC44A2 SOCS1 SLC60A2 REL ICAM5 REV3L OLFM2 EIF3G PPAN FDX2 CDKN2D SDF2L1 FYN PPAN-P2RY11 CDC37 RDH8 MRPL4 PRM1 PRM2 ELMO1 ATG4D TNP2 RMI2 P2RY11 ETS1 PUS10 CCDC116 TMED1 ICAM1 KRI1 C19orf38 PDE4A AP1M2 YDJC UBE2L3 TRAF3IP2 KEAP1 IL23R SLC16A10 RAVER1 ILF3 S1PR5 DNM2 TYK2 DNMT1 SHFL ICAM4 ZGLP1 ICAM3 QTRT1 ANGPTL6

Column: 13073_2014_88_MOESM10_ESM.xlsx-Sheet1-PsCh
Genes (34): TNFRSF14 IL21 BSN RNF123 DOK6 CD226 APEH GMPPB TCTA DAG1 MST1 IL2 CUX2 USP4 TTC34 BACH2 ADAD1 NICN1 ACAD10 AMT IL2RA PRXL2B BRAP BLTP1 RHOA ATXN2 MMEL1 HDAC7 IP6K1 PHETA1 GPX1 AMIGO3 CD28 SH2B3

Column: 13073_2014_88_MOESM10_ESM.xlsx-Sheet1-RA
Genes (102): GSDMA ILF3 TMED1 NAA10 ANKRD55 IDH3G PDZD4 DUSP9 FLNA TTC34 PUS10 BCL2L15 AVPR2 SSR4 ZGLP1 PTPN22 IRAK1 STAT4 PPAN-P2RY11 RSBN1 BCAP31 RDH8 CEP43 GDI1 HCFC1 TEX28 DNMT1 PPAN AP4B1 MMEL1 QTRT1 CCNQ TNFRSF14 EIF3G FAM3A ICAM4 ZPBP2 TKTL1 LRRC3C P2RY11 TMEM187 KRI1 OPN1LW OPN1MW REL DNASE1L1 PDE4A DCLRE1B ATG4D OPN1MW2 KEAP1 PRXL2B SHFL ICAM3 PLXNA3 RASGRP1 ICAM1 MAGI3 PLXNB3 CDC37 IL6R ABCD1 FDX2 SRPK3 COL5A3 TYK2 NCOA5 SLC12A5 ANGPTL6 AP1M2 MECP2 PHTF1 C19orf38 OLFM2 RNASET2 SLC44A2 L1CAM IKZF3 RPL10 BGN RAVER1 DNM2 ATP6AP1 SLC10A3 SLC6A8 CD40 UBL4A ORMDL3 HAUS7 RENBP RUNX1 ARHGAP4 FAM50A ICAM5 S1PR5 ATP2B3 LAGE3 PNCK CDKN2D MRPL4 EMD GSDMB

Column: 13073_2014_88_MOESM10_ESM.xlsx-Sheet1-UC
Genes (7): NFKB1 PRXL2B MMEL1 TNFRSF14 IRF5 TTC34 TNPO3

Column: 13073_2014_88_MOESM5_ESM.xlsx-Sheet1-Gene_ID_ENCODE_Cabili; 13073_2014_88_MOESM6_ESM.xlsx-Sheet1-Gene_ID_ENCODE_Cabili; 13073_2014_88_MOESM6_ESM.xlsx-Sheet1-Gene_ID_ENCODE_Cabili_1
Genes (594): TNFRSF14 EIF2B4 DENND1B TREH NUPR1 SMIM3 STH AMIGO3 CCR2 STARD6 PHETA1 ERAP2 ARHGAP4 LCE2C PHTF1 TMBIM1 AAMP ACSL6 CCL21 SCAMP2 IL2RB ACTL6B HCFC1 BAD MARS2 INSL4 OPN1MW2 LNPEP MAPT IFNLR1 CRTC3 CATSPERZ ZMIZ1 RPS6KA4 ADAM30 PADI4 GPR35 GNA12 TRMT112 DUSP9 DNAJC27 PRKD2 RPL41 STRN4 VMP1 CCR6 OTUD3 LCE3D MAGI3 SMURF1 POFUT1 LCE4A LMAN1L ZAR1 MYL6B TTLL2 SLC60A2 FERMT3 NR5A2 RNFT1 SP140 ZPBP2 NOL4L RUNX3 ACAD10 COMMD7 FADS1 PLXNA3 MECP2 ZNF646 GPSM1 SLAIN2 RDH8 IL23R ARFRP1 IL21 LCE3A SPRED2 DNMT3B ADAD1 FNDC4 CDKN2D OIP5 MAP3K8 NUDT22 SULT1A1 TMEM39A GIPC2 BTG4 PDZD4 NAGLU ANKRD55 RAD51B RORC INSL6 PER3 PLXNB3 STX4 RTP3 SETD1A SNX17 CCDC88B FLRT1 CCRL2 ZFP91 USP4 IL7R SLC9A4 GLYAT LACC1 NICN1 NPIPB7 NOD2 NRBP1 RCAN1 LAYN CCL11 TM9SF4 HOATZ CRB1 CNTF ORMDL3 TNPO3 ICAM4 OLFM2 CAPSL DNAJB4 SLC10A3 ZNF668 SLC39A11 RPL10 CRIPTO PPAN-P2RY11 ASCC2 IFT172 RAVER1 KRTCAP3 SERBP1 IL1R1 ATP2B3 LCE3B AP4B1 UBL4A SDF2L1 PARK7 ICOSLG LRRC3C KEAP1 GCKR THEMIS OPN1LW TMIE ERRFI1 GTF3C2 FADS2 AMZ1 ERP29 CYP1A2 HOXA13 SH2B3 NCOA5 SIK2 FAM219B JAZF1 DNM2 SKAP2 SLC22A4 IDH3G IRF1 RENBP FDX2 FCGR2A HHEX SLC34A1 VKORC1 NAA10 BRAP BCL7C TAS1R3 CUX2 BLTP1 CCL7 RNF123 TEX28 ARID5B RASGRP1 PDE4A LRRC2 APEH COASY LCE2D UBE2E3 SLC9A8 QTRT1 CCR5 IL36R ALG9 RFTN2 RGS1 LCE2B TNFRSF6B SLC1A5 ALDH2 IRF4 KANSL1 COL5A3 PNKD BCL2L15 SMARCC2 RNASET2 ULK3 LCE3C RIGI SLC12A5 ZFP36L1 EIF3G ARHGAP31 KSR1 MYL6 TNFRSF1A HCK TUBD1 CEP72 STAT1 CCNY CRYAB IL27 IRF5 RNF41 HSPD1 FRYL PRDX5 GSDMA TTC34 ITLN2 STX1B TNFAIP3 FLNA ESRRA CUL2 CHP1 UBE2J2 CDC37 PRSS53 ATXN2L L1CAM SOCS1 EXD1 IDE REV3L FOSL2 FAS ATG16L1 BGN C18orf54 KIF21B PLCB3 INAVA VEGFB PLCL1 LPP ARHGAP27 ZGLP1 EPO SHFL PLAGL2 CNPY2 TNP2 CD5 REL FYN IL33R EXOC2 DAG1 SPATA31F1 PRKCB CCR1 VPS37C MANBA AFF3 UBE2L3 INTS11 GIGYF1 RHOA MAPRE1 S1PR5 CLN3 ZNF513 FKBP2 PDLIM4 DNLZ PPP2R1B GPR183 GNB2 ERAP1 ANKRD52 TYK2 SLC2A13 ITGAL ZC3H12C ZGPAT MTMR3 KPNA7 DOK6 IL2 CARD14 PTGIR MACROD1 ATG4D IL18R1 COQ10A ERBB3 NXPE1 MMP24 PRXL2B CFAP68 ALS2CL IKZF3 OR5B2 BCAP31 UBASH3A GATA3 CD80 EMD MLX IL18RAP SNX20 PPP5C IRAK1 THADA CEP43 MOB4 ZNF300 ICAM5 CREM SPPL2C ANGPTL6 KIR3DL1 AP1M2 GPR137 TUFM LAMB1 DDX6 P4HA2 SNAPC4 PRSS50 IL2RA VAMP3 RAD50 AQP10 ELMO1 EIF3C RSBN1 PPP1R14B SLC44A2 MAMSTR SGF29 SLC6A8 DCLRE1B RNF114 CACNA1S CXCR6 CAVIN1 UBAC2 ACO1 MXRA8 CCR3 IP6K1 RMI2 GMPPB CPEB4 ARL17B CSK ESYT1 HORMAD2 PTPRK MAPKAPK5 POLI SH2B1 FAM3A CDH3 FCAR OR5B21 CARD9 HSD17B1 LIME1 MRPL4 STAT4 SP110 ATP2A1 AUH ACAP3 ZFP90 FYCO1 DNMT1 HSD3B7 NOTCH2 DVL1 KRI1 TIMMDC1 NDUFAF1 GALC IFIH1 FKRP GNG8 CD226 PLEKHM1 IL12RB2 ARPC2 EIF6 PPAN GCA TAGAP JAK2 PNCK KPLCE P2RY11 PTPN22 CCDC116 IL10 POU2AF1 DNASE1L1 PUS10 EIF3CL CCNQ PUSL1 ATP8B2 HAUS7 LAGE3 CCR9 GSDMB MAML2 COX5A BSN ETS1 RPS6KB1 APOBR ITLN1 LTF SLC2A4RG SLC22A5 GLS CCL2 NXPE4 CD40 NFKB1 DACT3 PSMA6 ADCY3 PMPCA RUNX1 TNFSF15 LRRK2 ASXL1 MMEL1 CTLA4 PRM2 TMEM187 TSPAN14 GPR31 ORAI3 PTPN2 IRGM LPXN IL13 LSP1 SPEF2 DNAJC4 TCTA LMAN2 ILF3 RTF1 PHLDB1 TMED1 POGLUT1 PAN2 MST1 TPPP FEN1 GDI1 RPL3 NUSAP1 YDJC DLD RFT1 GPBAR1 CTIF CCDC122 AMT LZTFL1 SPATA2 SH2D4B ICAM1 STAT2 MYRF FAM50A SLC10A4 IFNGR2 KCNH7 CIITA GPX1 TKTL1 CPTP LCE2A CTF1 BOLL UGT3A1 S1PR2 SRPK3 UTS2 ZMAT5 TMEM258 KIF11 GPR65 STAT3 RGS14 C19orf38 TMEM116 NKX2-3 FDXACB1 ATXN2 ENTR1 ATP6AP1 ATP6V0A1 KCNK4 GPX4 ZFP36L2 UQCR10 REXO2 PA2G4 SULT1A2 SLC39A5 RASIP1 KIF3B POP7 RSPO3 INO80 RPS6KA2 TMEM135 UNC93A XCR1 PPM1G SBNO2 SCNN1D MPI RTEL1 SMAD3 CSF2 TNFRSF9 CAST HDAC7 SACK1C IL6R CD28 SGSH OR5B12 TRAF3IP2 STIP1 NOS2 FUT2 TNIP1 IL3 SFMBT1 BACH2 ZC3H10 SLC16A10 SSR4 OPN1MW SAG EDEM2 FBXL19 DAP PHACTR2 KIR3DL2 PRM1 IL23A NABP2 GPR18 TRPT1 ZBTB46 CRHR1 ZNF831 ICAM3 PRORP AVPR2 NAA25 CPLX3 ABCD1 SYNGR1 MUC19 CAMTA1 CS NDFIP1 TFR2

Column: 13073_2014_88_MOESM5_ESM.xlsx-Sheet1-Gene_ID_Ensembl; 13073_2014_88_MOESM6_ESM.xlsx-Sheet1-Gene_ID_Ensembl
Genes (592): EIF3C MAML2 ERAP2 NPIPB7 FKRP NUPR1 ZNF668 ESRRA ILF3 ANGPTL6 TAFAZZIN GPR31 MYL6 PRSS53 CRYAB ARHGAP4 ACAP3 PHTF1 CYP1A2 KIR3DL1 SP110 EIF2B4 RASGRP1 ESYT1 SLC44A2 LCE2C CAST RFTN2 RDH8 ICAM1 CCR9 GDI1 ZFP91 IL13 ZNF513 CCRL2 KSR1 PRXL2B KCNH7 ADCY3 CCL11 KPNA7 INAVA CAVIN1 GPSM1 RPS6KB1 NPIPB8 SLC34A1 EIF6 PLCL1 ZGLP1 NAA25 PUS10 POU2AF1 LAYN AFF3 GPX4 ATP2A1 BRAP LAGE3 FAM50A AMT CUL2 CCR3 PNKD CTIF TUBD1 FRYL KANSL1 RFT1 LCE2A PPP1R14B DNAJC27 ATXN2 FBXL19 CS FCGR2A SMIM3 STX1B ERRFI1 ALS2CL ETS1 ICAM5 ATP8B2 TNP2 TAGAP BCAP31 SPATA31F1 LSP1 BTG4 PSMA6 TMEM135 NOS2 FDX2 ERBB3 ZNF646 SULT1A1 PHACTR2 NPIPB6 VKORC1 S1PR5 LCE2B MAPT FUT2 NRBP1 CCDC122 IL21 SLC6A8 PPP2R1B IL23R RTF1 LZTFL1 GSDMB TUFM SOCS1 APEH COMMD7 OPN1MW2 SGF29 IRF1 TYK2 PLXNB3 NOL4L CRHR1 REXO2 UNC93A IRAK1 REV3L CFAP68 L1CAM HSD3B7 TNFRSF9 CDKN2D LIME1 SSR4 AVPR2 ARHGAP31 TIMMDC1 ZC3H12C SLC60A2 TRPT1 ATXN2L CCR6 PPM1G KRTCAP3 FYN RUNX1 GCA ELMO1 OIP5 CPEB4 ZNF300 MACROD1 IL2RA MXRA8 DNAJC4 JAZF1 STARD6 STIP1 ALDH2 UBL4A CUX2 TRAF3IP2 PNCK SGSH INSL4 AP1M2 PLXNA3 MANBA MMP24OS BLTP1 IFIH1 ABCD1 UBE2L3 ZMAT5 FAM3A TMEM187 RPL41 GPR183 UBAC2 DLD C18orf54 BOLL GIGYF1 DNASE1L1 NICN1 P4HA2 ACTL6B GPR137 IL18R1 FCAR PER3 CTF1 SCAMP2 GMPPB FNDC4 GNA12 FAM219B NOTCH2 IL18RAP USP4 ZC3H10 IL12RB2 PRM1 SPATA2 NPIPB9 INSL6 CPTP CNTF NUDT22 LRRC2 CARD9 DNAJB4 MLX UBASH3A APOBR SNX17 DAP NABP2 CCR1 DENND1B SPPL2C OTUD3 CCL2 RTEL1 LAMB1 PA2G4 LMAN1L ADAM30 POP7 MMP24 IDH3G NCOA5 DACT3 CXCR6 TNFRSF1A SH2B1 FEN1 UGT3A1 AAMP EXD1 RCAN1 RSBN1 IKZF3 PUSL1 ADAD1 SLC1A5 KIF3B HOXA13 BCL7C GATA3 MYL6B LCE3B LPP NFKB1 MAMSTR RSPO3 CCDC116 UBE2E3 LNPEP SETD1A ZAR1 TMIE TNIP1 MYRF LCE3C FLNA SERBP1 IFT172 LPXN FADS2 CARD14 CD5 AP4B1 EIF3G GSDMA CREM AMIGO3 CEP72 XCR1 STAT4 PTPN22 MST1 CIITA AQP10 TMBIM1 COX5A KEAP1 MAPRE1 FYCO1 ITLN1 LCE3D NAGLU DNM2 VEGFB EXOC2 CCDC88B POFUT1 HDAC7 SAG RPS6KA4 POLI JAK2 CAPSL ZPBP2 SCNN1D RAVER1 SLC39A5 RNF123 GLYAT AMZ1 ASCC2 TNFAIP3 SMAD3 CAMTA1 IFNGR2 DUSP9 OPN1LW DDX6 SRPK3 CD226 TTC34 SYNGR1 KIF11 ORAI3 EPO IP6K1 PTGIR CDH3 IL23A ANKRD52 LTF SLC39A11 MOB4 CDC37 MPI GNG8 ACAD10 CLN3 LMAN2 ULK3 RAD51B PRM2 CATSPERZ REL STAT3 ORMDL3 ENTR1 HCK IFNLR1 KIR3DL2 IL1R1 ARFRP1 QTRT1 LRRC3C CRTC3 IL10 GPR65 MRPL4 FADS1 MMEL1 UTS2 FLRT1 SLC12A5 RENBP ANKRD55 IL7R ACO1 SLC2A13 RUNX3 HSPD1 CD40 CACNA1S P2RY11 SMURF1 PLCB3 MAGI3 ALG9 TNFSF15 PARK7 SHFL KCNK4 HAUS7 RASIP1 CCNY IL2RB KRI1 FKBP2 RORC DCLRE1B PHLDB1 CRIPTO NDUFAF1 YDJC RPL10 MAPKAPK5 PAN2 RNASET2 SLC10A4 ATP6V0A1 PRKD2 ICOSLG SLC2A4RG COQ10A FDXACB1 SKAP2 PHETA1 RHOA ERAP1 PDE4A RNFT1 PADI4 ZGPAT CNPY2 MARS2 ATG16L1 SPRED2 STRN4 NAA10 HSD17B1 BGN NXPE4 VPS37C FERMT3 SPEF2 INTS11 CPLX3 RAD50 GPBAR1 MAP3K8 NUSAP1 CCR5 LCE3A PPAN-P2RY11 SLC9A4 PDZD4 CD80 SP140 STAT2 OR5B2 ARL17B VAMP3 SBNO2 SACK1C GPR18 CTLA4 SNAPC4 ITLN2 ACSL6 TSPAN14 KPLCE SH2B3 LCE2D HCFC1 PTPRK DOK6 SNX20 PPP5C RNF114 ARPC2 INO80 NKX2-3 PRKCB BCL2L15 C19orf38 TRMT112 OLFM2 SMARCC2 ZNF831 KIF21B TREH CRB1 ZMIZ1 CEP43 NXPE1 SLC9A8 ZBTB46 TCTA RPS6KA2 SLC16A10 STAT1 DVL1 TFR2 THADA LINC02210-CRHR1 SH2D4B GPX1 TKTL1 VMP1 RGS14 TMEM39A COL5A3 PLAGL2 SLAIN2 CSF2 NOD2 ZFP36L1 ZFP36L2 IRGM AUH PRDX5 FOSL2 IL33R PDLIM4 ITGAL SULT1A2 RIGI ICAM3 MTMR3 MECP2 RGS1 TMED1 NDFIP1 UQCR10 SLC22A4 TNPO3 GLS TPPP CCR2 TTLL2 EDEM2 MUC19 TM9SF4 DNMT1 IL3 SLC10A3 IL6R RMI2 RPL3 PMPCA CCL7 NR5A2 EMD ARHGAP27 COASY ZFP90 ERP29 LRRK2 PTPN2 CSK CCL21 IL36R ATG4D TAS1R3 GNB2 ICAM4 LCE4A SFMBT1 ARID5B TNFRSF6B CHP1 GPR35 GCKR GALC RNF41 FAS CD28 STX4 BSN BACH2 LACC1 ATP6AP1 DNMT3B TNFRSF14 OR5B12 IRF4 SLC22A5 SIK2 HHEX GIPC2 BAD HORMAD2 THEMIS PLEKHM1 POGLUT1 EIF3CL HOATZ UBE2J2 IDE ASXL1 OR5B21 IL27 STH DAG1 TMEM116 IL2 PPAN TMEM258 RTP3 GTF3C2 SDF2L1 IRF5

Column: 13073_2014_88_MOESM13_ESM.xlsx-Sheet1-Prot-coding_genes_Gene_ID_Encode
Genes (174): RASGRP1 SLC16A10 FAM50A HCFC1 IL33R ARHGAP31 TCTA NCOA5 BRAP REV3L FLNA AMIGO3 CCNQ MMEL1 SDF2L1 ELMO1 SSR4 DNASE1L1 BSN RUNX1 HAUS7 OPN1MW2 OLFM2 CCDC116 TNP2 ZGLP1 INAVA AP1M2 ILF3 PHTF1 CRB1 ACAD10 RNF123 IRF1 KEAP1 LNPEP SLC12A5 ERAP2 DENND1B IL2 TRAF3IP2 AMT IL18R1 IDH3G IRAK1 BACH2 ZPBP2 DDX6 GSDMA DUSP9 PRM1 LRRC3C S1PR5 ANKRD55 AVPR2 AP4B1 USP4 EIF3G MST1 PLXNB3 ATXN2 RNASET2 KIF21B RPL10 TYK2 NFKB1 PHETA1 SLC60A2 RMI2 TMEM39A PTPN22 PLXNA3 PDZD4 MAGI3 SHFL MECP2 COL5A3 IKZF3 DNMT1 QTRT1 OPN1LW ICAM5 GPX1 RENBP PTPN2 C19orf38 SRPK3 PNCK DCLRE1B IL21 TNFRSF14 SLC44A2 CACNA1S ICAM1 REL SH2B3 DOK6 DNM2 PPAN RDH8 IL1R1 MRPL4 RAVER1 ATP6AP1 ANGPTL6 ZMIZ1 PUS10 ETS1 IL23R L1CAM NAA10 FYN LAGE3 BLTP1 IRF5 TMEM187 OPN1MW P2RY11 CEP43 ABCD1 TKTL1 IL6R PRM2 SLC9A4 ARHGAP4 BCAP31 IL2RA ICAM3 SLC6A8 GSDMB PTPRK ORMDL3 NICN1 CDKN2D SOCS1 APEH PDE4A IL18RAP KRI1 TTC34 CUX2 ZFP36L1 STAT4 ICAM4 STAT1 FDX2 PRXL2B RSBN1 ATG4D YDJC TNPO3 UBL4A HDAC7 CD28 TMED1 TEX28 SLC10A3 CDC37 RHOA DAG1 BCL2L15 IP6K1 PPAN-P2RY11 GDI1 CD40 UBE2L3 IL36R ADAD1 ATP2B3 GMPPB EMD FAM3A BGN CD226

Column: 13073_2014_88_MOESM13_ESM.xlsx-Sheet1-Gene_ID_Ensembl
Genes (169): TMEM187 EIF3G EMD GSDMA SOCS1 ICAM5 PTPN2 AMIGO3 RNASET2 STAT4 STAT1 FDX2 ERAP2 USP4 FAM3A SSR4 PPAN-P2RY11 IL1R1 SDF2L1 TNFRSF14 BLTP1 MRPL4 SRPK3 SLC44A2 ETS1 CD28 TMEM39A SLC6A8 RMI2 P2RY11 IRF5 RNF123 NAA10 ACAD10 S1PR5 C19orf38 RUNX1 DAG1 DCLRE1B GDI1 MMEL1 AP1M2 MST1 IL2 LRRC3C LNPEP PNCK NFKB1 RENBP RHOA ARHGAP4 IKZF3 HDAC7 GPX1 RPL10 UBL4A DNM2 IRF1 AP4B1 IL36R SLC60A2 FLNA TNPO3 ELMO1 IL18RAP ATG4D PHTF1 OPN1MW2 CD40 HCFC1 ZMIZ1 CRB1 RDH8 IRAK1 L1CAM ABCD1 FYN DNMT1 OPN1LW ARHGAP31 GMPPB PRM2 BCL2L15 NCOA5 SHFL RAVER1 INAVA PTPRK REL BRAP DUSP9 HAUS7 SH2B3 IL23R CACNA1S PDZD4 TNP2 ANGPTL6 ICAM4 TMED1 BSN DNASE1L1 DOK6 AVPR2 DDX6 NICN1 TCTA PLXNB3 APEH ATP6AP1 YDJC ZFP36L1 CDKN2D UBE2L3 MECP2 ZGLP1 CDC37 BCAP31 CEP43 BACH2 KIF21B PRXL2B KRI1 IP6K1 RASGRP1 PHETA1 PLXNA3 MAGI3 PDE4A AMT PPAN COL5A3 QTRT1 ZPBP2 ANKRD55 ICAM3 SLC12A5 SLC9A4 ADAD1 PRM1 IL21 GSDMB IDH3G ICAM1 SLC16A10 CCDC116 ILF3 TRAF3IP2 IL2RA ATXN2 IL18R1 REV3L TKTL1 CUX2 IL6R TTC34 LAGE3 SLC10A3 PUS10 BGN TAFAZZIN FAM50A TYK2 KEAP1 RSBN1 IL33R CD226 ORMDL3 DENND1B
